Source: Rummagene, which extracts columns of genes from supplementary tables. Genes are given as human symbols even where the study used another organism, and not in the table's order.

Genes (74): ADGRG6, ADGRL2, ALDOC, AQP3, ARAP2, C3, CADM1, CAMK2A, CAPN5, CCL5, CD40, CD74, CFH, CGN, EFNA5, EPN3, FGF21, FLRT2, FOXA1, FZD6, GATA3, GBP4, GFRA1, GLI2, GPR141, GUCA1A, HMX2, HRH1, HS6ST2, IGF2BP1, IGF2BP2, IGF2BP3, KCNN4, KLC3, KRT14, LAMA5, LBP, MAOB, MGAT3, MGP, MSLN, NHSL2, NKX2-5, PCDH18, PDE10A, PDE4B, PDGFB, PDPN, PENK, PLAG1, PNPO, PTPN7, RBP2, RHBDL2, RHOU, RIPK3, SCARA5, SIM1, SLPI, SNRPN, SOX11, SP140, STAB1, SYNGR1, SYT1, TBKBP1, TGM5, TMEM176A, TMEM176B, TNFRSF9, TNFSF15, TNNT2, TRAF1, TRERF1
Column: supp_31.7.674_Supplemental_Tables.xlsx-S6-_GSEA_ICA_SIG1_Z_GT_3-SUPPLEMENTAL_TABLE_S6
Caption: Supplemental Material

Paper: PMC5411708
